Paper: PMC5307693
Gene lists read by software from the paper's tables and supplementary files (Rummagene). Names were converted to human gene symbols, whatever the organism studied; row order is not kept.

Column: 12935_2017_399_MOESM1_ESM.docx-0-Symbol
Genes (89): TIMP3, CDKN2A, RPSA, NME1, TIMP4, MCAM, MMP7, MMP10, KISS1, PNN, TP53, MMP2, RB1, CTSK, MET, SSTR2, RORB, ITGA7, CTSL, CHD4, MMP11, NF2, METAP2, MMP13, MYC, CST7, FXYD5, CXCR4, KRAS, MDM2, SRC, FN1, SET, B2M, HPRT1, NME4, APC, IL1B, MTSS1, COL4A2, FAT1, PTEN, IL18, MYCL, CDH6, TCF20, VEGFA, MGAT5, HRAS, CDH11, DENR, RPLP0, CTBP1, TNFSF10, HTATIP2, SMAD2, CCL7, ACTB, ITGB3, CTNNA1, CDH1, CXCL12, CD82, NR4A3, MTA1, SYK, ETV4, HGF, PLAUR, FGFR4, MMP9, CD44, GAPDH, MMP3, IGF1, EWSR1, GNRH1, HPSE, SERPINE1, CXCR2, TGFB1, EPHB2, KISS1R, BRMS1, SMAD4, TRPM1, FLT4, TSHR, TIMP2
